Paper: PMC5384880
Gene lists read by software from the paper's tables and supplementary files (Rummagene). Names were converted to human gene symbols, whatever the organism studied; row order is not kept.

Column: v1.xml-Table_1-protein_name
Genes (61): FGF1 ICAM5 SLC32A1 ALDH5A1 VAMP1 NDUFA2 PPP3CB WASF1 PCSK1N GAD2 NEFH VAT1L L1CAM WIPF3 AUH VAPB GFAP ALDOA ATP5F1E GRIA2 UQCRB ARPC2 MAPK1 PC ARPC5 MARCKS NDUFA10 PPP3CA SLC6A11 MBP MAP2K1 PPP3R1 PRKCB IDH3A SLC17A6 SDHB AK5 ATP6V1B2 ATP5MG PTK2B ALDH6A1 NEFM GAPDH WASL PRKCG ADSS1 NQO1 NCAM2 COX6C IQGAP2 ATP5ME HIBADH CALB2 PVALB UQCRQ NEFL ATP5F1A BASP1 PPP1R14A SUCLG2 INA

Column: v1.xml-Table_2-proteinname
Genes (38): SNAP25 SLC18A3 GATB PPP2R2B MAOB SYT13 MAOA GABBR2 COX7A2L PPP1R11 POLR2C PRODH GAPDH SLC1A3 SLC29A1 CAV1 IRS1 GCH1 S1PR1 ALDH3B1 MAPK1 ADCY8 GRM3 ATP2B3 ATP2B2 SLC6A9 KCNK2 NCSTN DNPH1 SYNPR GRM7 XDH GLRX2 SYT7 SLC1A4 GRM8 CAMK1D SLC1A2
